Paper: PMC7010967
Source: Rummagene, which extracts columns of genes from supplementary tables. Genes are given as human symbols even where the study used another organism, and not in the table's order.

Column: main.nxml--Causal_Gene
Caption: able to detect 41 through significant S-PrediXcan associations in at least one GTEx tissue (**Table 1**)  Causal Genes from the Truth Set That Significantly Associated with Metabolite Levels in a TWASGCDHFADS1aACADSaFADS2CRATaTYMPMCCC1SLC2A9BHMTCPS1SLC22A5aNT5EaSLC16A9SLC7A5SLC7A9FADS3aGGT1SLC7A6CPT2OPLAHUGT1A1aPHGDHSLC22A1-2SLC22A4SLC22A5CCBL1GMPRGOT2LIPCaSLC6A12ALDH18A1HAO2PSPHSLC16A10SLC1A4SLC5A11
Genes (27): GMPR, CPT2, KYAT1, SLC7A6, SLC22A5, SLC6A12, SLC7A5, PSPH, GOT2, OPLAH, SLC2A9, TYMP, SLC7A9, CPS1, GGT1, SLC16A10, MCCC1, SLC5A11, SLC16A9, PHGDH, ALDH18A1, FADS2, SLC1A4, HAO2, GCDH, BHMT, SLC22A4

Column: mmc2.xlsx-Table_S1-Unnamed_8
Caption: for skeletal muscle was typical of that seen across all tissues and all genes (**Table S1**)  Document S2. Tables S1–S8
Genes (32): CAAP1, EVC, IFI27L2, RUNX2, EEF1AKMT1, NEFH, E2F6, RETREG3, LDLRAD3, WDR31, AARS2, EDEM1, EPHA1, PET100, FUCA1, RAMP1, EPCAM, PKD1L2, ACOT2, ARL10, SOHLH1, BIVM, ESD, MFAP5, NQO2, RBM38, SLC25A37, SGPL1, ECHDC3, ABCF3, APBB2, LRCH1

Column: mmc2.xlsx-Table_S2-Unnamed_2
Caption: for skeletal muscle was typical of that seen across all tissues and all genes (**Table S1**)  Document S2. Tables S1–S8
Genes (67): NT5E, SLC6A12, CFAP251, SLC13A5, SLC7A9, PEX5L, ABCC1, PPM1K, SLC16A9, APOA5, FADS2, ASPG, CBS, ACSM2A, SLC7A6, ACADS, RAB3GAP1, PAH, ANPEP, SLC22A1, GCDH, HPS5, KNG1, ANKH, CRAT, SLC5A11, ALDH18A1, SNAI2, SLC7A5, SLC1A4, SLC22A2, OPLAH, LIPC, SLC2A9, GMPR, SLC5A6, ISYNA1, SH2B3, HAO2, MARCHF8, PHGDH, TDO2, SLC16A10, FADS3, CPS1, PSPH, TYMP, FADS1, MGAM, CCDC57, KLKB1, BHMT, MCCC1, SLCO1B1, ADRA1A, UGT1A1, SCAPER, GOT2, ALX3, SLC22A5, CPT2, ACSM5, LACTB, GGT1, SUCLG2, KYAT1, SLC22A4

Column: mmc2.xlsx-Table_S2-Unnamed_3
Caption: for skeletal muscle was typical of that seen across all tissues and all genes (**Table S1**)  Document S2. Tables S1–S8
Genes (49): SLC13A5, FADS2, GCDH, MCCC1, PPM1K, SLC6A12, ALDH18A1, CRAT, TDO2, KYAT1, HAO2, SLC7A6, SLC22A1, SLC22A5, OPLAH, FADS3, SLC16A10, SLC22A4, FADS1, CPS1, SLC5A11, GOT2, PAH, SUCLG2, TYMP, SLC7A9, SLC7A5, KLKB1, LIPC, SLC16A9, SLC5A6, BHMT, ASPG, CBS, GMPR, PHGDH, ACADS, ANPEP, NT5E, GGT1, SLC2A9, APOA5, SLCO1B1, PSPH, ISYNA1, CPT2, SLC1A4, UGT1A1, KNG1

Column: mmc2.xlsx-Table_S3-Unnamed_2
Caption: for skeletal muscle was typical of that seen across all tissues and all genes (**Table S1**)  Document S2. Tables S1–S8
Genes (615): PLD4, ZNF700, CPS1, YJU2B, USP3, SLC2A9, TMEM258, WDR74, UBE2Q2, CIAO2A, DIABLO, LYL1, WDR83, CAMKK2, PLA2G15, PARD6A, ZNF697, USB1, SLC22A4, SPOUT1, GPT, ANKH, NFIC, USP40, TMEM138, RPLP0, ATP6V0D1, ZFAND2B, BANP, RAB3GAP1, CHKB, ADCK5, BMERB1, RCN2, SETD6, TMEM168, SCAPER, ZKSCAN2, REV3L, LANCL2, PRELID1, AP3B1, TBKBP1, DGAT1, INPP5D, PSPH, TSNAXIP1, GADD45GIP1, FBXL6, ARHGAP39, ZBTB3, WDR97, MAPK15, TPM1, COX6A1, DMGDH, CHTF8, MARVELD3, CASP9, ENPP5, ZBTB42, HERC1, C8orf82, PLEC, PEX11A, SLC7A10, GFOD2, CA12, HSF1, TCTN3, MED31, SLC15A3, NFIX, PINK1, GPS1, RFC4, ZNF136, CIMAP1B, DUS2, LDHA, DDB1, TANGO6, EML3, ADAM10, FEN1, COMMD5, TRAF3IP2, USP34, UBXN1, TRADD, MATCAP1, CZIB, NFATC3, MROH6, TXNDC17, SLC5A11, HSPA4, GCN1, ENDOG, SAA1, PHYKPL, LY6H, PPIB, RFXANK, NTMT1, LRRC43, RTBDN, CASQ2, CCNT2, SLC7A6, RAD23A, DHPS, SLC1A4, OASL, CSNK1G1, MORN3, CRAT, VPS28, PDLIM4, HPS5, TMEM109, GNG3, RHPN1, RAB35, SLC44A1, ACADL, SLC25A29, GPAA1, SLC9A5, COA8, ZNF281, SERINC2, HNF1A, SNX30, OPLAH, P2RX4, SLC34A1, IGF2R, ZCCHC8, JMY, KIF3A, WDR1, SAXO4, GMPR, SCGB2A1, DRD5, MARF1, LRRC25, RAB8B, SLCO1A2, SLC16A9, LCN2, ATMIN, C12orf43, SYCE2, MLEC, NRBP1, NPEPPS, LMF2, EIF4E1B, GFUS, ARL4C, PLIN1, FOXH1, DARS1, UIMC1, ALDH18A1, TOP1MT, MCM6, PTGDR2, ROM1, RGS14, CFAP263, MIS18BP1, SLC22A5, TCP1, SAAL1, ZNF623, ZNF16, FBXO42, HDDC2, CCNI2, TMEM130, THUMPD1, TPPP3, CYB561A3, CHCHD2, MAF1, FAT1, C2CD4B, PTPA, FSIP2, WTAP, SDHAF2, ACSM3, SLC60A2, GLI4, RNASEH2A, HPD, RESF1, CDH3, ZNF20, ZBTB4, ABCC1, SNAI2, KANSL1L, DAND5, RSRC2, F11, NSD1, STX5, GOLGA2, HIGD2A, HNRNPUL2, CSF2, ZNF564, CLIP1, FADS2, SSBP4, UBE2V2, MYL1, TRUB2, GATAD2A, UGT1A6, CCDC86, CKB, CYP2U1, PLA2G1B, MAST3, SIRT4, SNORC, CGNL1, TLN2, RAB3IL1, ARSB, GDF9, NAP1L5, ST8SIA1, CLTCL1, SNX22, VWCE, SLC7A6OS, CYP4A11, SNUPN, SMPD3, GPRC5B, INCENP, TMEM233, FADS1, TTC9C, NEU2, AK1, TIGD5, TBC1D13, RAD50, PTPN3, CDA, UEVLD, SHARPIN, GOT2, ASRGL1, TRIAP1, VPS37C, GET3, HGH1, HERC5, CCDC57, TUT1, ACADS, ZNF844, LRRC36, DBN1, SUMF2, TKFC, ZNF709, LTA4H, KCNJ8, HS3ST1, DNAH2, SLC7A9, SLC39A4, GCDH, POP5, ANAPC5, NUDT16L1, R3HDM1, TRPV6, GUCD1, MTA2, GAN, MSI1, ZFP41, MTMR7, FBXL22, KIFC2, CD6, BHMT, SLC3A2, LANCL1, PPDPFL, LIPC, ZNF44, MARK3, NIP7, ZNF443, ASTN1, PGA3, PPID, RPS27L, ACAT2, MRPL14, SAA4, ATG16L1, KDM2B, PLBD2, KIF26A, SLC16A3, DAPK2, CCP110, SIVA1, COQ5, CMTM4, PPP1R27, BCL7A, UBXN4, ALYREF, THAP11, FNIP1, CFAP251, IQANK1, FAM13C, RNF10, TXNL4B, HMHB1, ZNF517, SNX1, FASN, TYMP, SACK1H, E2F4, SPPL3, STK24, EFNB3, GNMT, ZNF346, ESRP2, PXN, TUT4, LIME1, LMBRD1, TIGD2, SOWAHA, EIF5, NAPRT, CPSF7, TNFAIP2, HOOK2, CSNK2A2, DPEP2, COA7, ENKD1, SLC43A1, RNF34, RNASEK, PRKDC, ETFA, VPS37B, SLC52A2, FARSA, NUDT19, SLC25A1, ENPP4, ZNF250, PARP10, EPPK1, UNC119B, PSMD9, SLC16A10, WDR83OS, TMEM223, RHCG, TFF3, B3GNT9, SLC6A12, ALDH2, ZC3H18, CSKMT, FTH1, CDH5, HJURP, GINS3, ADSS1, DNAH5, CEP170B, MAST1, ZPR1, TMEM120B, RPL8, CSNK1D, ST6GAL2, VRK1, MROH2A, F12, FNDC1, TRPM8, SRSF9, SIK3, CABP1, ZNF707, SCAMP1, UTP4, CCT6A, ZRANB3, SPATC1, SMC2, BOP1, P4HA3, BEAN1, AP1G1, KHK, PTPN5, NUTF2, MRLN, FKBP1A, DCUN1D1, FGF11, RBFOX2, FBXO22, TMEM74, ACD, ORAI1, PDLIM3, UQCRQ, ADRM1, COX7A2L, TMBIM6, EEF1G, HIP1R, MYRF, ANKRD34A, RAB24, GTF2H1, ACSL6, MLXIP, SYT7, RECQL4, COG8, ABCB9, S100B, TMEM86A, GANAB, DYNLL1, LRRC75B, MIGA2, EEF1D, CDC42SE2, DOLPP1, PHGDH, NCAPH2, BICDL1, EDC4, CDC40, ZNF563, RAPGEF6, TAF6L, GSTM1, KLC1, ANK3, CTCF, ZNF696, P4HA2, SETD1B, UGT1A4, RNF146, CYC1, LRRC10B, PRKAB1, RANBP10, DCXR, CIZ1, KLHL38, RIPOR1, HAO2, MCCC1, B3GAT3, ZNF251, PPP1R13B, NT5E, RANBP1, AKT1, LRRC14, TRIR, CACNA1A, UNC80, ZNF34, TBX15, CLXN, SLC22A1, XRCC3, RPL39L, MROH1, RPE, TMEM132A, VAC14, CALR, SLC22A3, TNRC6A, PTPN9, PSKH1, DNAH3, NOTCH2, SERGEF, UPP1, CTRL, CCDC110, VPS33A, NUDT6, SCRT1, GPR132, P2RX7, SLC33A2, SNX14, ZFYVE21, ACSM5, UGT1A1, PSMB10, DAGLA, UFSP2, CXCR4, TMEM163, PRMT7, LRRN4CL, PRKAB2, MRPL2, CPT2, CARMIL2, LACTB, PCYT2, ZNF625, MAP2, STX10, TMEM179B, ATRAID, GALNT5, PRPF19, LRRC8A, GATC, ZNF442, JUNB, ZFYVE19, UQCC3, GIGYF2, CCDC6, GRINA, CATSPERQ, DGKD, PUF60, DNASE2, C16orf86, WBP2NL, NXF1, SLC7A5, APH1B, CYP4V2, LCAT, BTBD10, LMAN2, NAV2, BEST1, ZFPM1, NRN1L, TONSL, UGT1A7, MSH5, SCRIB, GGT1, AP3M2, LYRM7, KYAT1, SHROOM1, LGR6, ZDHHC1, ZNF713, POLR2G, CIT, NHP2, SNTB2, PRPF38A, ELL, AFF4, TRIM54, DNAJC16, FADS3, NRBP2, ZSWIM4, KLHDC4, ZNF518B, IPPK, CHRNB2, EXOSC4, MAFA, IQSEC3, BSCL2, KNTC1, ZNF319, NIPSNAP2, SCO2, TMEM216, AHNAK, PRDX2, CPSF1, PGLS, NPDC1, IFT172, RHOF

Column: mmc2.xlsx-Table_S4-Unnamed_1
Caption: for skeletal muscle was typical of that seen across all tissues and all genes (**Table S1**)  Document S2. Tables S1–S8
Genes (566): CAMKK2, ANAPC5, DMGDH, CYP4V2, PTPA, PLD4, TKFC, GCDH, ZKSCAN2, KIF3A, SLC9A5, UPP1, RNASEK, HS3ST1, UEVLD, RSRC2, SNTB2, TSNAXIP1, ASRGL1, ENPP5, KANSL1L, SDHAF2, RPLP0, UBE2V2, E2F4, PARD6A, ENKD1, HPD, R3HDM1, ZNF709, PHGDH, LACTB, ZNF136, TCTN3, LRRN4CL, SLC7A9, GOT2, LRRC75B, CHKB, MYRF, KLHDC4, ADRM1, CZIB, TCP1, GFOD2, MTMR7, RNF34, P4HA3, F12, GLI4, NAV2, SLC43A1, THUMPD1, CACNA1A, UBXN1, ACD, RAD50, PSMD9, HERC5, CASP9, ACADS, BSCL2, RPL39L, ZNF844, DCXR, SACK1H, PPDPFL, SRSF9, HIP1R, TUT1, DNASE2, SETD6, LDHA, TMEM233, RNF10, EIF5, ZDHHC1, DNAH5, WDR1, INPP5D, TRIM54, ZNF707, TMEM168, CPSF1, WTAP, PDLIM3, TRADD, PCYT2, NUDT19, AK1, P2RX4, SLC22A4, NTMT1, GPAA1, CCNT2, PRPF38A, TMEM130, ATMIN, SCRIB, NOTCH2, PLA2G1B, COA7, TTC9C, UGT1A1, POLR2G, TRIR, B3GNT9, UGT1A4, ZNF16, PTGDR2, DAND5, LRRC25, MROH6, DIABLO, GADD45GIP1, BOP1, CASQ2, SLC60A2, MLXIP, SIK3, CFAP251, TMBIM6, MRPL14, SLC7A10, REV3L, DNAH3, SLC7A6OS, PLEC, SAA1, CPS1, ALDH2, ARL4C, MSH5, HJURP, CDC42SE2, LCN2, ZFPM1, DCUN1D1, NIP7, OASL, FSIP2, FADS3, TONSL, ZBTB3, FNIP1, INCENP, PRKDC, FBXO22, HMHB1, USP3, FBXO42, FADS2, PGA3, NT5E, LRRC10B, ZBTB4, SPPL3, SUMF2, TBKBP1, TNFAIP2, COQ5, ZNF517, TIGD5, ZNF700, EPPK1, CPSF7, GCN1, SLC39A4, CYP2U1, CALR, HIGD2A, FARSA, CDH3, CATSPERQ, LRRC36, DGAT1, DARS1, UNC80, NFATC3, PRMT7, CPT2, GOLGA2, SLC7A5, UNC119B, DYNLL1, LMF2, MCM6, EFNB3, MROH2A, SLC52A2, CSF2, SNUPN, GET3, TRAF3IP2, ZNF696, SLC1A4, FADS1, DOLPP1, JMY, TNRC6A, LRRC43, DDB1, HGH1, CLTCL1, GMPR, ST6GAL2, SCO2, MRPL2, RFC4, MSI1, ARSB, TMEM86A, HSF1, XRCC3, SLC22A3, CKB, RTBDN, P2RX7, SETD1B, KNTC1, F11, CIMAP1B, ACSM3, IFT172, TRPV6, FOXH1, ZFAND2B, GDF9, CSNK1G1, COG8, LY6H, CA12, LANCL2, NSD1, MLEC, BHMT, MARK3, RFXANK, MORN3, FBXL6, STX10, ZNF625, SLC25A1, IQANK1, ENPP4, SCAPER, MTA2, GFUS, YJU2B, PXN, DAGLA, GRINA, CYP4A11, DRD5, ROM1, SMC2, SLC3A2, MCCC1, GPT, APH1B, CYB561A3, CFAP263, UBXN4, ABCB9, CDA, NEU2, DHPS, NUDT16L1, CABP1, ZNF442, PGLS, CEP170B, AFF4, PLBD2, ANKH, CSNK2A2, CHTF8, PTPN3, MAF1, ACADL, THAP11, C12orf43, RPS27L, KYAT1, C16orf86, CCDC110, NPDC1, TMEM216, ZNF563, LCAT, SLC6A12, ZFP41, GALNT5, SLCO1A2, GATC, ACSM5, VAC14, ADCK5, RNF146, SLC16A10, ZPR1, SLC44A1, USB1, TRPM8, NIPSNAP2, MATCAP1, OPLAH, HNF1A, UGT1A6, CTCF, CCP110, ACSL6, PSMB10, ELL, SLC7A6, AP3B1, CIT, ZCCHC8, ORAI1, MAPK15, ZNF518B, AHNAK, PHYKPL, ZNF564, TYMP, FKBP1A, NCAPH2, ANK3, SLC22A1, COMMD5, TMEM120B, ESRP2, VRK1, NAPRT, ZNF44, CCNI2, WBP2NL, RAB35, VPS33A, TBX15, ATRAID, HSPA4, RAPGEF6, SLC16A3, VWCE, RPE, LRRC14, LMAN2, RPL8, HERC1, CCDC6, GIGYF2, ANKRD34A, RAD23A, ZFYVE21, GSTM1, SCRT1, ASTN1, RESF1, BEST1, PRELID1, POP5, S100B, SSBP4, CTRL, RANBP10, LGR6, PRKAB2, TMEM163, NPEPPS, SLC22A5, EML3, FTH1, EEF1G, ZNF34, LIME1, CXCR4, PDLIM4, HNRNPUL2, GPR132, EIF4E1B, CCDC86, SOWAHA, DGKD, RNASEH2A, NXF1, BICDL1, FEN1, LANCL1, UBE2Q2, SLC2A9, NHP2, KIFC2, SAXO4, STX5, KCNJ8, MROH1, C8orf82, SNAI2, PPIB, BTBD10, NUTF2, TRIAP1, TAF6L, GATAD2A, SYCE2, SMPD3, LRRC8A, RAB3GAP1, NRBP2, SLC34A1, SERINC2, CRAT, WDR83, SAA4, TPM1, UFSP2, PLIN1, PRPF19, COX7A2L, TMEM258, PARP10, SHROOM1, SCGB2A1, PSPH, NUDT6, SLC25A29, PEX11A, SLC15A3, RAB8B, FAM13C, ZNF623, MARF1, CARMIL2, RHPN1, ZFYVE19, IPPK, FNDC1, USP40, ALDH18A1, UGT1A7, NFIX, SCAMP1, TLN2, TMEM132A, RCN2, COA8, ACAT2, UTP4, DUS2, HOOK2, NFIC, CGNL1, FBXL22, SNX1, VPS37C, MIS18BP1, UQCRQ, WDR74, CCDC57, EDC4, AKT1, VPS28, GNG3, LYL1, TIGD2, ZBTB42, ZNF713, PSKH1, COX6A1, IQSEC3, PPID, LIPC, ADSS1, PPP1R27, AP1G1, ZNF697, KLC1, B3GAT3, RAB24, DPEP2, MAP2, LYRM7, ZRANB3, ATG16L1, EXOSC4, GTF2H1, ENDOG, MARVELD3, ATP6V0D1, TANGO6, VPS37B, ZNF346, C2CD4B, SAAL1, MRLN, IGF2R, PUF60, SIRT4, PRDX2, PLA2G15, KDM2B, TOP1MT, SHARPIN, DAPK2, GUCD1, RECQL4, SNORC, RAB3IL1, ABCC1, LMBRD1, SLC33A2, RGS14, GNMT, KIF26A, TMEM109, CHCHD2, TMEM179B, STK24, SERGEF, CYC1, WDR83OS, SLC16A9, CIAO2A, CIZ1, GPRC5B, UQCC3, CMTM4, MYL1, RHCG, BCL7A, MAFA, TUT4, P4HA2, BMERB1, SYT7, ARHGAP39, WDR97, MIGA2, CD6, CLXN, ZNF250, PTPN9, PRKAB1, CLIP1, HPS5, AP3M2, USP34, MAST1, PTPN5, PINK1, JUNB, SLC5A11, ZNF251, ETFA, GANAB, RHOF, SPATC1, NRBP1, TMEM138, SPOUT1, TMEM223, EEF1D, GGT1, SIVA1, ZNF443

Column: mmc2.xlsx-Table_S5-Unnamed_2
Caption: for skeletal muscle was typical of that seen across all tissues and all genes (**Table S1**)  Document S2. Tables S1–S8
Genes (171): PSPH, FADS1, ACSL6, LIPC, RNASEK, SAA4, ZNF697, GMPR, MAF1, NRBP2, ZNF250, DCUN1D1, SLC25A29, FADS2, ARSB, WDR97, NRBP1, TMEM258, NFATC3, CCT6A, PDLIM4, RPS27L, PLA2G15, MLEC, HPS5, RAB24, DUS2, LRRC25, BCL7A, CFAP251, NUDT19, MROH2A, SLC25A1, CABP1, P4HA2, UNC119B, CPS1, SLC2A9, NPEPPS, GPAA1, RTBDN, HPD, SLC1A4, ACADS, CYP4V2, SMPD3, RPLP0, BHMT, MYRF, PLD4, LACTB, F12, SUMF2, PLEC, APH1B, PRDX2, SCAPER, IQSEC3, GCDH, WDR1, GTF2H1, OPLAH, CIMAP1B, CRAT, ETFA, TMEM109, GRINA, TYMP, DAPK2, SLC22A5, ELL, HOOK2, SLC7A5, PRMT7, UBE2Q2, SPPL3, UBXN4, EXOSC4, ZNF713, DNASE2, SLC22A1, ANKH, TMEM86A, C12orf43, P2RX4, FARSA, DMGDH, CDA, TRAF3IP2, LDHA, TMEM233, THUMPD1, SLC22A4, ACSM3, IGF2R, MCCC1, AFF4, CZIB, PPDPFL, ATRAID, CHCHD2, HAO2, SCO2, NT5E, PARP10, JMY, FADS3, DAGLA, HNF1A, ZRANB3, SYCE2, UGT1A7, PTPA, RAB8B, SLC7A6, ZNF518B, ENDOG, SETD1B, PHGDH, SHARPIN, REV3L, GATC, CALR, DCXR, TMEM163, SLC16A9, CCDC57, NIPSNAP2, MRLN, PSMD9, F11, LANCL1, ACADL, CAMKK2, XRCC3, TPM1, SLC7A9, DARS1, NAV2, OASL, DAND5, HDDC2, ANAPC5, POP5, UGT1A6, SLC60A2, DOLPP1, UGT1A4, SSBP4, TCTN3, LMF2, GET3, GOT2, CCDC6, USP40, FASN, SPATC1, MAPK15, RNF10, ACSM5, SPOUT1, GGT1, SLC16A3, MAST1, CLTCL1, COQ5, SLC7A10, UPP1, CCNT2, MCM6, SLCO1A2

Column: mmc2.xlsx-Table_S6-Unnamed_2
Caption: for skeletal muscle was typical of that seen across all tissues and all genes (**Table S1**)  Document S2. Tables S1–S8
Genes (10): RAB3GAP1, CCDC57, LACTB, ANKH, HPS5, ACSM5, CFAP251, SNAI2, SCAPER, ABCC1

Column: mmc2.xlsx-Table_S7-Supplemental_Table_S7_Significant_S-PrediXcan_associations_where_genes_are_annotated_to_at_least_one_metabolic_pathway_in_HMDB_and_PROGEM_databases; mmc2.xlsx-Table_S7-Unnamed_1
Caption: for skeletal muscle was typical of that seen across all tissues and all genes (**Table S1**)  Document S2. Tables S1–S8
Genes (100): CPS1, KDM2B, SETD1B, VRK1, PINK1, AP3B1, PRMT7, SLC25A29, CHRNB2, UIMC1, RBFOX2, ACSM5, HPD, CIT, CLTCL1, DRD5, CYP4A11, RAB3GAP1, PSMD9, CASQ2, PTPN9, COX7A2L, STK24, TRPV6, SLC16A3, RPS27L, IPPK, UBE2Q2, UBXN4, ALDH2, SAA1, PTPN3, MTMR7, F12, ENPP5, USP3, RCN2, MAP2, S100B, NAV2, LTA4H, CDC42SE2, LDHA, SERGEF, PHYKPL, ANKH, NSD1, DCXR, CA12, SLC25A1, MCM6, AK1, CYP2U1, GNMT, UPP1, SLC44A1, PCYT2, CDA, LIME1, FKBP1A, SNAI2, ASRGL1, COG8, SERINC2, PRKAB2, CAMKK2, DARS1, FASN, PTPN5, LMAN2, PRKDC, CDH5, GALNT5, ABCC1, RHOF, ATMIN, ZNF346, LYRM7, P4HA3, HS3ST1, SLC22A4, RANBP1, VAC14, LMBRD1, DAPK2, ST6GAL2, SLC9A5, SLC34A1, CXCR4, HERC1, SLC22A5, MLXIP, TPM1, ACSM3, UEVLD, CSNK1D, GSTM1, PPIB, ETFA, SLC43A1

Column: mmc2.xlsx-Table_S8-Unnamed_1
Caption: for skeletal muscle was typical of that seen across all tissues and all genes (**Table S1**)  Document S2. Tables S1–S8
Genes (15): UPP1, ASRGL1, CYP4A11, LTA4H, F12, MTMR7, HS3ST1, SLC25A1, ETFA, CDA, LDHA, PRMT7, GNMT, CPS1, SLC22A5

Column: mmc2.xlsx-Table_S8-Unnamed_8
Caption: for skeletal muscle was typical of that seen across all tissues and all genes (**Table S1**)  Document S2. Tables S1–S8
Genes (6): TYMP, GMPR, ALDH18A1, OPLAH, SLC2A9, ASPG
